Paper: PMC3843585
Gene lists read by software from the paper's tables and supplementary files (Rummagene). Names were converted to human gene symbols, whatever the organism studied; row order is not kept.

Column: 1756-8722-6-88.nxml--Gene
Caption: In human, three distinct classes of PI3Ks (I – III) have been identified (Table **1**)  Phosphatidylinositol-3 kinase genes and proteinsPIK3CAPIK3CBPIK3CDPIK3R1PIK3R2PIK3R3PIK3CGPIK3R5PIK3R6PIK3C2APIK3C2BPIK3C2GPIK3C3PIK3R4
Genes (14): PIK3C2A PIK3C2B PIK3C2G PIK3C3 PIK3CA PIK3CB PIK3CD PIK3CG PIK3R1 PIK3R2 PIK3R3 PIK3R4 PIK3R5 PIK3R6
